Paper: PMC12479364 (part 2 of 4)
Gene lists read by software from the paper's tables and supplementary files (Rummagene). Names were converted to human gene symbols, whatever the organism studied; row order is not kept.

Column: 41590_2025_2258_MOESM2_ESM.xlsx-1_5_Tonsil_TFH_clusters-C6_vs_rest
Genes (582): AAK1, ABCC1, ABHD2, ABI3, ABRACL, ACOT7, ACTN1, ADAM10, ADD3, ADGRE5, AFF2, AFF3, AIF1, AKAP11, AKAP13, ALPK1, AMPD3, ANKRD13A, ANKRD34B, ANTKMT, ANXA2, APBA2, APOL3, ARAP2, ARGLU1, ARHGDIA, ARID2, ARL4C, ARRB2, ASAP1, ASCL2, ASF1B, ASPM, ATF7IP, ATG14, ATG16L2, ATM, ATP23, ATP2B4, ATP6V0A1, ATRX, ATXN7L3B, B3GAT1, BAZ2B, BCAS4, BCL2A1, BCL6, BIRC5, BLTP1, BPTF, BRIP1, BTLA, BYSL, C12orf75, C1QBP, CA8, CAD, CAPG, CARF, CASD1, CCDC50, CCDC6, CCNA2, CCND2, CCNL2, CCPG1, CCR6, CCR7, CD2, CD40LG, CD44, CD53, CD55, CD63, CD7, CD79A, CD84, CD8B, CD8B2, CDC7, CDCA3, CDCA7, CDCA8, CDK1, CDK5R1, CDK6, CDT1, CDYL2, CENPA, CENPM, CENPN, CENPW, CEP128, CEP290, CEP350, CEP55, CEP85L, CH25H, CHAC1, CHAC2, CHD3, CHD4, CHD6, CHEK1, CHGB, CHI3L2, CHST2, CIMAP1B, CIRBP, CLDN1, CLEC11A, CLEC7A, CLIP1, CLN6, CLNK, CLOCK, CMIP, CNIH3, COBLL1, COL5A3, CORO1A, CPT1A, CREM, CRIP1, CRY1, CSF1, CSNK1G3, CST7, CTCF, CTSH, CWF19L2, CXCR6, CXXC5, CYFIP2, CYTL1, DAB1, DCAF5, DDHD1, DGKA, DGKZ, DHRS7, DMC1, DMXL1, DNA2, DNAJB14, DNPEP, DOK2, DOP1A, DPH2, DPYD, DTHD1, DTL, DUSP10, DUSP4, DUSP5, E2F8, EFHC1, EHMT2, EIF4A1, EIF4B, ELAPOR1, ELF1, EMP3, EPB41, EPN2, EPOP, EPS15, ETS1, ETV7, EVI5, EZH2, FAM110A, FAM111B, FAM117A, FAM184A, FAM3B, FAM43A, FAM78B, FAM89A, FBXL5, FBXO32, FBXO34, FGF12, FH, FKBP1A, FKBP5, FLNA, FLOT1, FLT1, FLT3LG, FOSL2, FOXM1, FOXO1, FRMD4A, FSD1, FUOM, FUT7, FUT8, FXYD7, FYB1, FYCO1, FZD3, GALNT2, GATAD1, GBP1, GBP2, GBP5, GIMAP5, GINS1, GINS2, GLA, GLCCI1, GLIPR2, GLRX, GNA15, GNG4, GNGT2, GPR183, GPR65, GSE1, GSN, GSTP1, GTSE1, H1-3, H2AC19, H2AZ1, HAPLN3, HECTD4, HES4, HEY1, HIF1A, HIPK2, HLF, HMGA1, HRH2, HSPA12A, HSPA8, ICA1, ICOS, IER2, IFI27L2, IFI30, IFITM1, IGF2R, IGFBP4, IGIP, IKZF2, IKZF3, IL12RB1, IL16, IL2RA, IL6ST, INAFM2, INHBB, IRF1, ITGAL, ITGB7, ITGB8, ITPKB, JPT1, KAT6B, KCNK1, KCNK5, KDM4A, KIAA0319L, KIAA1671, KIF21A, KIF2A, KIFC1, KLF2, KLRB1, KMT5B, KSR2, LAG3, LAPTM5, LAT, LCORL, LDHA, LDLR, LDLRAD4, LFNG, LIME1, LMO7, LONP2, LPP, LRRC1, LTA, LY6E, LYN, MAFB, MAN1C1, MAN2A1, MAP2K3, MAP7, MAPK11, MCM10, MCPH1, MED13L, MEX3C, MIF, MND1, MRTFB, MSI2, MT-ATP6, MT-CO3, MT-CYB, MT-ND1, MT-ND2, MT-ND3, MT-ND4, MT-ND6, MT1E, MT1F, MT1G, MT2A, MTUS1, MYB, MYC, MYCBP2, MYEF2, MYL12A, MYO1F, MYO6, MYO7A, MYO9A, MZT2A, N4BP2L2, NAMPT, NBEA, NBEAL2, NCALD, NCF1, NCKAP1, NCOA1, NDC80, NDUFB2, NDUFV2, NFIA, NFKBID, NICOL1, NIN, NLE1, NME2, NPIPB4, NPIPB5, NR3C1, NRIP2, NRP1, NUDT8, NUSAP1, ODC1, OIP5, ORC1, ORMDL3, OTULINL, P2RX5, P2RY8, P3H2, PARG, PARP15, PCLAF, PCM1, PCMTD2, PDCD1, PDE4B, PEAK1, PEG10, PGAM1, PHACTR2, PHF21A, PIK3R3, PIM3, PIP4P2, PLAG1, PLCL2, PLK1, PLP2, POLQ, PON2, POU2AF1, POU2F1, POU3F1, PPIF, PPME1, PPP1R3E, PPTC7, PRDM1, PRDX4, PRDX6, PREX1, PRKAR2B, PRKCH, PRRC2B, PSIP1, PTCH1, PTHLH, PTMA, PTMS, PTPN11, PTPN14, PTPRC, PTPRJ, PTRHD1, PVALB, PYCARD, PYCR1, R3HDM2, RAB27A, RABEP1, RABGAP1, RAD51, RASA1, RASA4, RASGRP2, RCC1, RCSD1, RELL1, RESF1, RGCC, RGL4, RGS19, RNASET2, RNF125, RNF19A, RORA, RPL36A, RPLP0, RPRD2, RRM2, RTP5, RUFY3, RUNX3, S100A10, S100A6, SAMD12, SCAF11, SCGB3A1, SCO2, SELENOW, SELPLG, SEMA4D, SENP6, SENP7, SERTAD2, SERTAD4, SESN1, SESN3, SETD7, SFI1, SGCE, SGO1, SGTB, SH2B3, SH2D1A, SH2D2A, SH3BGRL, SH3KBP1, SH3RF3, SHTN1, SLC16A3, SLC16A6, SLC1A5, SLC20A1, SLC25A46, SLC2A3, SLC38A5, SLC46A3, SLC7A10, SLC9A9, SLFN11, SLFN12L, SLFN13, SLU7, SMAD1, SMARCAD1, SMCO4, SMG1, SMPD3, SNAP47, SNRPG, SOCS3, SORL1, SPAG5, SPC24, SPECC1L, SPINK2, SRSF2, ST6GAL1, ST8SIA1, STARD4, STING1, STK17B, STK39, STMN1, SUB1, SUPT3H, SYNE1, SYTL1, TAGLN2, TAOK1, TAP1, TASOR, TBC1D4, TCF7, TENM1, TENT5A, TESC, TFDP2, TGFB1, THEMIS, TIFA, TIGIT, TIMP1, TJP2, TK1, TLK2, TMEM70, TMSB10, TMX4, TNFRSF10A, TNFRSF14, TNFSF8, TNIP3, TOX, TOX2, TP53INP1, TPCN1, TPM4, TPT1, TRAF3IP3, TRAF4, TRAF5, TRERF1, TRIM8, TRIP13, TSPYL2, TUBA1B, TUBA1C, TUBB4B, TXN, TXNIP, TYMP, TYMS, UBALD2, UBE2C, UBE2H, UBE2S, UBE2T, UBE3A, UBTF, UHRF1, UPP1, UTRN, VDAC3, VIM, VPS9D1, WNK2, XPC, XRRA1, XXYLT1, YPEL3, ZBTB10, ZBTB16, ZBTB17, ZBTB20, ZBTB38, ZBTB46, ZDHHC21, ZFP91, ZFYVE9, ZMAT1, ZMAT3, ZNF106, ZNF280D, ZNF528, ZNF57, ZNF703, ZNF708, ZNF737, ZNF83, ZSCAN30, ZWINT

Column: 41590_2025_2258_MOESM2_ESM.xlsx-1_5_Tonsil_TFH_clusters-C8_vs_rest
Genes (2480): AAK1, AAMDC, ABAT, ABCA5, ABCA7, ABCC1, ABCD2, ABHD14A, ABHD18, ABI2, ABL2, ABRACL, ABRAXAS2, ABT1, ACAD11, ACAP1, ACAP3, ACAT2, ACCS, ACER3, ACO2, ACOX1, ACP1, ACP6, ACSF3, ACSL6, ACTB, ACTG1, ACTL6A, ACTR2, ACTR3, ACTR3C, ACTR6, ACVR1B, ACVR2A, ADAM9, ADD3, ADGRF3, ADH5, ADHFE1, ADI1, ADISSP, ADRM1, ADSL, AFF4, AFG3L2, AGAP3, AGAP9, AGER, AGO3, AGPAT4, AHCYL1, AHI1, AIMP1, AIP, AK1, AK6, AKAP5, AKAP9, AKIRIN2, AKNA, AKR7A2, ALDH9A1, ALDOC, ALG10, ALG13, ALG5, ALG6, ALKBH5, ALKBH7, ALOX5AP, ALYREF, AMFR, AMPD3, ANAPC11, ANAPC13, ANAPC15, ANAPC16, ANAPC4, ANGPT2, ANKRD12, ANKRD13D, ANKRD23, ANKRD26, ANKRD36, ANKRD36B, ANKRD36C, ANKRD44, ANKRD49, ANKS1B, ANKZF1, ANO10, ANO8, ANO9, ANP32A, ANP32B, ANP32E, ANXA1, ANXA5, ANXA6, ANXA7, AP1S1, AP1S2, AP2M1, AP2S1, AP3S1, AP4B1, APEX1, APH1A, API5, APLP2, APOBR, APOLD1, APRT, ARAP2, ARCN1, AREG, ARF5, ARFGAP1, ARFGAP3, ARGLU1, ARHGAP26, ARHGAP35, ARHGAP4, ARHGAP5, ARHGDIB, ARHGEF35, ARHGEF39, ARID1B, ARID2, ARID3B, ARIH1, ARL17A, ARL2BP, ARL3, ARL5B, ARL6IP1, ARL6IP4, ARL6IP5, ARLN, ARNT, ARPC1B, ARPC2, ARPC3, ARPC4, ARPC5, ARPC5L, ARRDC2, ARRDC5, ARV1, ASAH1, ASF1A, ASH1L, ASH2L, ASPM, ATAD2B, ATF1, ATF3, ATF6B, ATF7IP, ATG101, ATG16L2, ATG2B, ATG3, ATM, ATOSA, ATP1B1, ATP2A3, ATP5F1A, ATP5F1B, ATP5F1C, ATP5F1D, ATP5F1E, ATP5IF1, ATP5MC1, ATP5MC2, ATP5MC3, ATP5ME, ATP5MF, ATP5MG, ATP5MJ, ATP5MK, ATP5PB, ATP5PD, ATP5PF, ATP5PO, ATP6V0A1, ATP6V0E1, ATP6V1F, ATP6V1G1, ATP8B2, ATPAF1, ATR, ATRAID, ATRN, ATXN2, AURKAIP1, AUTS2, AVIL, AVL9, B2M, B3GNT5, B4GALT1, B4GALT5, BACC1, BAD, BAG1, BAG4, BANF1, BANK1, BAX, BAZ2B, BBLN, BCKDHA, BCL2L11, BCL2L12, BCL7C, BCORL1, BCR, BDH2, BFAR, BICDL1, BIN1, BIRC5, BIRC6, BLNK, BLOC1S1, BLOC1S2, BLOC1S4, BLOC1S5, BMAL1, BMP2K, BNIP3L, BOLA3, BORCS5, BRAF, BRD10, BRI3, BRI3BP, BRIP1, BRIX1, BRK1, BRSK1, BRWD1, BRWD3, BTAF1, BTBD7, BTBD8, BTF3, BTG2, BTN3A1, BUB3, BZW2, C11orf58, C11orf65, C12orf57, C12orf75, C12orf76, C14orf119, C15orf61, C18orf32, C19orf53, C1QBP, C1orf122, C1orf56, C2CD2, C2orf42, C2orf92, C3orf38, C6orf89, C9orf78, CACNA2D2, CALM1, CALM2, CALM3, CALR, CAMTA2, CAND1, CAP1, CAPG, CAPN15, CAPN2, CAPRIN2, CAPZA2, CAPZB, CARD8, CARMIL1, CATSPER2, CATSPERG, CBR1, CBX1, CBX7, CC2D1A, CC2D1B, CCDC17, CCDC25, CCDC28A, CCDC32, CCDC47, CCDC57, CCDC59, CCDC7, CCDC88B, CCDC88C, CCDC93, CCNB2, CCNG1, CCNI, CCNI2, CCNL1, CCNQ, CCNT2, CCR5, CCR6, CCS, CCT2, CCT3, CCT4, CCT5, CCT6A, CCT7, CCT8, CD19, CD2, CD22, CD27, CD37, CD3D, CD3E, CD3G, CD40LG, CD46, CD48, CD52, CD53, CD55, CD58, CD7, CD72, CD74, CD79B, CD81, CD84, CD99, CDC25B, CDC26, CDC40, CDC42, CDC42SE2, CDCA2, CDHR3, CDK1, CDK2AP2, CDK5RAP1, CDRT4, CEBPG, CELF1, CEMIP2, CENATAC, CEP128, CEP131, CEP20, CEP85L, CEP95, CERS2, CETN2, CFAP184, CFL1, CFL2, CFLAR, CHAC1, CHCHD1, CHCHD2, CHCHD3, CHCHD5, CHCHD7, CHD2, CHFR, CHI3L2, CHID1, CHLSN, CHML, CHMP1B, CHMP2A, CHMP3, CHMP4A, CHMP4B, CHMP5, CHMP6, CHORDC1, CHPF2, CHST15, CHURC1, CIAO2B, CIB1, CIITA, CIMAP1B, CIRBP, CISD1, CISD2, CKAP2L, CKLF, CKS2, CLASP2, CLCN6, CLDN15, CLEC19A, CLECL1, CLIC1, CLK1, CLMP, CLN8, CLNS1A, CLPP, CLSPN, CLTA, CLTB, CLYBL, CMC1, CMPK1, CMTM3, CMTM6, CMTM7, CMTM8, CNBP, CNIH1, CNIH4, COA3, COA4, COA6, COA8, COG1, COG7, COL6A3, COMMD6, COMT, COPA, COPE, COPS3, COPS5, COPS8, COPS9, COPZ1, COQ7, CORO1A, CORO1B, CORO2A, COTL1, COX14, COX16, COX20, COX4I1, COX5A, COX5B, COX6A1, COX6B1, COX6C, COX7A2, COX7A2L, COX7B, COX7C, COX8A, COXFA4, CPAP, CPEB4, CPNE2, CPT1B, CPTP, CRAMP1, CRBN, CREB3, CREBL2, CRIP1, CROCC, CSDE1, CSF1, CSK, CSKMT, CSNK1D, CSNK1E, CSNK1G1, CSNK2B, CSTF1, CTDNEP1, CTDSP1, CTNNA1, CTNNBIP1, CTNNBL1, CTPS1, CTR9, CTSS, CTU2, CUEDC2, CUL1, CUTA, CWC15, CXCR6, CYB561D2, CYBA, CYBB, CYP3A5, CYREN, CYTH1, CYTH4, CZIB, DAD1, DAGLB, DARS1, DAXX, DBI, DCK, DCTN2, DCTN3, DCTN5, DCTPP1, DCUN1D2, DCXR, DDHD1, DDI2, DDOST, DDT, DDX17, DDX3X, DDX50, DDX60L, DECR1, DEGS2, DEK, DENND10, DENND3, DENND4B, DENR, DEPDC1, DERL2, DERL3, DGAT1, DGCR2, DGKA, DGKE, DGLUCY, DGUOK, DHPS, DHRS4L2, DHRS7, DHX34, DHX9, DIMT1, DIP2A, DLGAP5, DMAC1, DMC1, DMTF1, DNA2, DNAJA2, DNAJB4, DNAJC1, DNAJC15, DNAJC19, DNAJC25, DNAJC8, DNASE1, DNHD1, DNPH1, DNTTIP1, DOCK7, DOT1L, DPEP2, DPM1, DPM3, DPP3, DPY30, DR1, DRAP1, DRG2, DSE, DTD1, DTX2, DTYMK, DUSP10, DUSP16, DUSP23, DUSP4, DUSP5, DUT, DYNC1LI1, DYNLL1, DYNLRB1, DYRK1A, E2F2, E2F5, E2F8, E4F1, EAPP, EBAG9, EBF1, EBNA1BP2, EBPL, ECH1, ECHDC1, ECHS1, ECI1, ECSIT, EDC4, EDF1, EEF1A1, EEF1B2, EEF1D, EEF1E1, EEF1G, EEF2, EEF2K, EHBP1L1, EID1, EIF1, EIF1B, EIF2A, EIF2B1, EIF2S1, EIF2S2, EIF2S3, EIF3A, EIF3C, EIF3D, EIF3E, EIF3F, EIF3G, EIF3H, EIF3I, EIF3K, EIF3L, EIF3M, EIF4A1, EIF4B, EIF4E2, EIF4EBP2, EIF5A, EIF6, ELAC1, ELAPOR2, ELAVL1, ELF1, ELL2, ELMOD2, ELOB, ELOC, ELOVL1, EMC4, EMC7, EMC8, EME1, EME2, EMG1, ENGASE, ENO1, ENOPH1, ENSA, ENTPD4, EPB41L5, EPN2, EPRS1, EPS8, ERAP1, ERCC1, ERCC8, ERG28, ERGIC3, ERH, ERP29, ESD, ESPL1, ESRRA, ETFA, ETFB, ETHE1, ETS2, EXOC1, EXOC6B, EXOC7, EXOSC3, EXOSC7, EXTL3, FAM107B, FAM133B, FAM162A, FAM174C, FAM53C, FAM78A, FAM89B, FAM8A1, FAN1, FARP2, FAU, FBF1, FBL, FBXL15, FBXL18, FBXL4, FCHSD1, FCHSD2, FCRL5, FCRLA, FDX2, FEM1C, FERMT3, FGFR1OP2, FHIP1B, FHIP2B, FIBP, FIP1L1, FIS1, FITM2, FKBP1A, FKBP3, FKBP8, FKTN, FLOT2, FMC1, FNBP4, FNDC3B, FNTA, FOSB, FOSL2, FOXB1, FOXN2, FOXO1, FOXO4, FRY, FRYL, FSBP, FST, FTH1, FTL, FTSJ3, FUNDC1, FUNDC2, FUS, FXYD5, FXYD7, G2E3, GABARAP, GABARAPL1, GABARAPL2, GABPB2, GADD45B, GADD45GIP1, GAK, GALNT6, GAPDH, GAS6, GCHFR, GCNA, GCSAM, GDI2, GDPD3, GEMIN5, GEN1, GET3, GFUS, GGA3, GGCT, GGT7, GHITM, GIGYF1, GIMAP2, GIMAP4, GIMAP7, GINS1, GJB6, GK5, GLCCI1, GLO1, GLRX, GLRX3, GLRX5, GLS, GMFG, GMPS, GNA13, GNAI2, GNAS, GNB1, GNG5, GNL3, GOLGA1, GOLGA7, GOLGA8A, GOLGA8B, GOLGB1, GOT2, GPATCH11, GPATCH2, GPATCH4, GPD1L, GPR137B, GPR146, GPR155, GPSM3, GPX4, GRHPR, GRSF1, GSDMB, GSE1, GSN, GSTK1, GSTO1, GTF2F1, GTF2H3, GTF2H5, GTF2IRD2, GTF3A, GTF3C6, GTPBP1, GUK1, GXYLT1, GYPC, GZMM, H1-3, H2AC11, H2AC25, H2AX, H2AZ1, H2BC15, H2BC21, H3-3A, H3C8, H4C1, H4C11, H4C16, H4C5, H4C9, HACE1, HADHA, HAL, HAT1, HAUS1, HAX1, HCLS1, HCN2, HDAC1, HDAC2, HDAC4, HDAC7, HDDC2, HEATR5A, HECA, HECTD1, HECTD4, HELZ2, HERPUD1, HES4, HEXIM1, HGS, HGSNAT, HIGD2A, HIKESHI, HILPDA, HINT1, HINT2, HIP1R, HJURP, HLA-A, HLA-B, HLA-C, HLA-E, HLCS, HLF, HMCES, HMGA1, HMGB1, HMGN1, HMGN2, HMGN4, HNRNPA0, HNRNPA1, HNRNPA1L3, HNRNPD, HNRNPF, HNRNPH1, HNRNPH2, HNRNPK, HNRNPM, HNRNPR, HOPX, HPCAL1, HPF1, HPRT1, HSD17B10, HSD17B4, HSH2D, HSP90B1, HSPA14, HSPA1B, HSPA4, HSPA8, HSPBAP1, HSPH1, HTATIP2, HTATSF1, HYKK, IAH1, ICAM3, ICOSLG, IDH3G, IDI1, IER2, IER3, IER3IP1, IER5, IER5L, IFI16, IFI30, IFITM1, IFITM2, IFNLR1, IFT70A, IFT80, IGBP1, IGIP, IK, IKBKG, IL10, IL11RA, IL16, IL17RA, IL2RB, IL2RG, IL32, ILF2, ILK, IMP4, IMPDH2, INKA2, INPP1, INPP4A, INPP5A, INTS1, INTS11, INTS6, INVS, IP6K1, IPO9, IRAK2, IRF1, IRF2, ISCU, ISG20, ISOC1, ISOC2, ITFG2, ITGAE, ITGB8, ITM2A, ITM2B, ITPK1, ITPR2, ITPR3, ITPRIP, ITPRIPL2, JAGN1, JAK2, JMJD1C, JMJD4, JOSD2, JPT1, JRK, JTB, JUN, KANK2, KANSL1, KANSL1L, KANSL2, KANSL3, KARS1, KAT2B, KAT6B, KATNBL1, KCNK1, KCNK6, KCNQ5, KDELR1, KDELR2, KDM2A, KDM5B, KDM5C, KDM7A, KGD4, KHDC4, KHDRBS1, KIAA0319L, KIAA0513, KIAA0930, KIF15, KIF20A, KIF2A, KIF4A, KLC1, KLF4, KLF5, KLHDC10, KLHL17, KLHL2, KLHL42, KLRB1, KMT2C, KMT5B, KPNA3, KRAS, KRCC1, KRT10, KRTCAP2, KRTCAP3, KSR1, KSR2, KYAT1, KYAT3, L2HGDH, L3MBTL3, LAGE3, LAMTOR1, LAMTOR2, LAMTOR4, LAMTOR5, LAPTM4A, LARP7, LASP1, LAT, LBHD1, LCK, LCMT1, LCOR, LCP1, LDHA, LDHB, LDLR, LENG8, LEPROTL1, LETM2, LFNG, LIMS1, LMAN2, LMBR1L, LMLN, LMO2, LMO4, LMTK1, LNX1, LNX2, LOXL1, LPAR2, LPIN1, LPXN, LRATD2, LRBA, LRIG2, LRP2BP, LRP8, LRRC1, LRRC2, LRRC4, LRRC75A, LRRC8A, LSM1, LSM10, LSM12, LSM14A, LSM2, LSM3, LSM4, LSM5, LSM6, LSM7, LTA4H, LTAP1, LTB, LTBP3, LY96, LYPLA2, LYRM1, LYRM2, LYRM4, LYSET, LYSMD2, LYST, LZIC, M6PR, MACF1, MAD2L2, MAF1, MAFB, MAFK, MAGED2, MAGI3, MAGOH, MAGOHB, MAGT1, MAL, MALSU1, MAN2A2, MAN2C1, MANF, MAP2K2, MAP2K4, MAP2K6, MAP2K7, MAP3K10, MAP3K20, MAP3K8, MAP4K3, MAPK8, MAPK8IP3, MAPRE1, MARCKS, MARCKSL1, MARK3, MATR3, MBD2, MBD5, MBIP, MBNL2, MBOAT1, MCAM, MCL1, MCM10, MCM3, MCM8, MCRIP1, MCTS1, MCUB, MDH1, MDH2, MDM2, MDM4, MEA1, MEAF6, MECP2, MED13L, MED30, MED4, MEMO1, METAP2, METTL17, METTL23, METTL26, METTL4, METTL5, METTL9, MFAP1, MFF, MGA, MGRN1, MICAL3, MICOS10, MICOS13, MIDN, MIEN1, MIER3, MIF, MIGA1, MINDY3, MINPP1, MIS18A, MKI67, MLEC, MLLT6, MLXIP, MMADHC, MMGT1, MOB1A, MOGS, MON2, MORF4L1, MPC1, MPC2, MPG, MPRIP, MPST, MPV17, MRFAP1, MRM2, MROH1, MRPL1, MRPL11, MRPL12, MRPL13, MRPL14, MRPL15, MRPL16, MRPL17, MRPL18, MRPL19, MRPL20, MRPL21, MRPL22, MRPL23, MRPL24, MRPL3, MRPL33, MRPL34, MRPL36, MRPL37, MRPL4, MRPL42, MRPL43, MRPL47, MRPL48, MRPL51, MRPL52, MRPL54, MRPL57, MRPL58, MRPS10, MRPS11, MRPS12, MRPS14, MRPS15, MRPS18B, MRPS18C, MRPS21, MRPS22, MRPS23, MRPS24, MRPS26, MRPS28, MRPS31, MRPS33, MRPS34, MRPS6, MRPS7, MRRF, MSANTD2, MSN, MSRA, MT-ATP6, MT-ATP8, MT-CO1, MT-CO2, MT-CO3, MT-CYB, MT-ND1, MT-ND2, MT-ND3, MT-ND4, MT-ND4L, MT-ND5, MT-ND6, MTA1, MTA3, MTCH2, MTDH, MTFP1, MTHFD1, MTHFS, MTLN, MTMR9, MTOR, MTPN, MTX2, MTX3, MXD1, MYDGF, MYG1, MYL12A, MYL12B, MYL6, MYL6B, MYO19, MYO1C, MYO1D, MYO1F, MYO5A, MYO9B, MYSM1, MZT1, MZT2A, MZT2B, N4BP2L2, NAA10, NAA16, NAA38, NABP1, NABP2, NACA, NAMPT, NAP1L1, NASP, NAXE, NBEAL2, NBPF26, NBPF9, NCAPG, NCAPG2, NCAPH, NCK2, NCOA7, NCOR1, NCOR2, NDEL1, NDUFA1, NDUFA11, NDUFA12, NDUFA13, NDUFA2, NDUFA3, NDUFA5, NDUFA6, NDUFA7, NDUFA9, NDUFAB1, NDUFAF2, NDUFAF3, NDUFB1, NDUFB10, NDUFB11, NDUFB2, NDUFB3, NDUFB4, NDUFB5, NDUFB6, NDUFB7, NDUFB8, NDUFB9, NDUFC1, NDUFC2, NDUFS3, NDUFS4, NDUFS5, NDUFS6, NDUFS7, NDUFS8, NDUFV1, NDUFV2, NEDD8, NEK1, NENF, NEU1, NFIA, NFKB2, NFKBIZ, NFU1, NFYB, NGDN, NHERF1, NHP2, NICOL1, NIPAL2, NIPSNAP1, NIPSNAP2, NKTR, NLRC3, NLRC5, NLRP6, NMB, NME1, NME2, NMI, NMRAL1, NOB1, NOL12, NOL4L, NOL7, NOM1, NOMO3, NOP10, NOP53, NOP56, NOP9, NOSIP, NOTCH2, NOTCH2NLA, NOTCH2NLC, NPAS2, NPAT, NPEPL1, NPIPB4, NPIPB5, NPM1, NPM3, NR1D1, NR2C1, NR4A2, NSA2, NSD1, NSD2, NSMCE1, NSUN3, NSUN6, NT5C, NT5DC2, NTAN1, NTMT1, NTNG2, NUBP2, NUBPL, NUCB2, NUCKS1, NUCLEOLIN, NUDC, NUDCD2, NUDT1, NUDT5, NUFIP2, NUMB, NUMBL, NUP160, NUTF2, NXPE3, OAZ1, OBSCN, OCIAD1, OCIAD2, OCLN, ODC1, OGA, OGFOD1, OGT, OIP5, OLA1, OSBP2, OSBPL3, OSBPL8, OST4, OSTC, OSTF1, OXA1L, OXLD1, P2RX7, P2RY10, PABPC1L, PAFAH1B3, PAIP2, PAK2, PAK3, PALS1, PAN2, PARK7, PARP1, PARP10, PARP14, PARP15, PASK, PAXBP1, PBK, PCBP1, PCBP2, PCF11, PCGF3, PCMT1, PCNA, PCNP, PCNX1, PCNX2, PCNX3, PCSK7, PDAP1, PDCD10, PDCD2, PDCD5, PDCD6, PDCD7, PDE1B, PDHB, PDIA3, PDIA4, PDIA5, PDIA6, PDK1, PDLIM5, PDP1, PDPK1, PDPR, PEBP1, PEF1, PER1, PEX16, PFDN1, PFDN2, PFDN4, PFDN5, PFN1, PGAM1, PGBD4, PGGHG, PGK1, PGLS, PHAF1, PHAX, PHB1, PHB2, PHC2, PHF19, PHF5A, PHKA2, PHKB, PHLDA1, PHLDA2, PHLDB3, PHLPP2, PHPT1, PHTF1, PHTF2, PI4KB, PIAS3, PIGH, PIH1D1, PIK3C3, PIK3CB, PIK3R3, PIK3R5, PILRB, PIN1, PIP4K2A, PIP5K1A, PISD, PITHD1, PITPNM2, PKM, PLA2G4B, PLAAT4, PLCB2, PLCG1, PLCG2, PLEC, PLEKHG1, PLGRKT, PLIN2, PLK2, PLP2, PMF1, PMPCB, PMVK, PNISR, PNKD, PNRC1, POLD4, POLE3, POLE4, POLQ, POLR1D, POLR1F, POLR1H, POLR2F, POLR2G, POLR2H, POLR2I, POLR2J, POLR2J3, POLR2L, POLR3B, POLR3GL, POLR3K, POMK, POMP, POP7, POU2F1, PPA1, PPA2, PPARA, PPARD, PPCS, PPFIBP2, PPIA, PPIB, PPID, PPIH, PPIL3, PPIP5K1, PPM1G, PPOX, PPP1CA, PPP1CC, PPP1R10, PPP1R14B, PPP1R15A, PPP1R15B, PPP1R18, PPP1R3B, PPP1R3E, PPP1R7, PPP2R3C, PPP2R5A, PPP6C, PPP6R2, PPT1, PQBP1, PRDM1, PRDM11, PRDM15, PRDM2, PRDX2, PRDX3, PRDX6, PRELID1, PRELID3B, PRKACB, PRKAG1, PRKD2, PRKRIP1, PRMT1, PRMT2IP, PRMT9, PRNP, PRPF18, PRPF31, PRPF40A, PRPF6, PRPS2, PRR13, PRRC2A, PRSS2, PSENEN, PSIP1, PSMA1, PSMA2, PSMA3, PSMA4, PSMA5, PSMA6, PSMA7, PSMB1, PSMB10, PSMB2, PSMB3, PSMB4, PSMB5, PSMB6, PSMB7, PSMB8, PSMB9, PSMC2, PSMC3, PSMC4, PSMC5, PSMD1, PSMD11, PSMD13, PSMD14, PSMD2, PSMD3, PSMD4, PSMD7, PSMD8, PSMD9, PSME1, PSME2, PSMF1, PSMG1, PSMG2, PTAR1, PTBP2, PTCH2, PTDSS1, PTGES3, PTGR2, PTK2B, PTMA, PTP4A2, PTPDC1, PTPN22, PTPN6, PTRHD1, PTTG1, PUF60, PUS3, PVALB, PWWP3A, PYURF, QSOX2, RAB10, RAB11FIP1, RAB14, RAB22A, RAB2A, RAB33A, RAB5IF, RAB8B, RABAC1, RABEP1, RABGAP1L, RAC2, RACK1, RAD21, RAD54L, RAD54L2, RAE1, RALA, RALGDS, RALGPS1, RALY, RAN, RANBP1, RAP1A, RASD1, RASGEF1B, RASGRP2, RASGRP3, RBBP7, RBIS, RBM10, RBM12B, RBM3, RBM34, RBM39, RBM5, RBM8A, RBMX2, RBX1, RC3H2, RCC1, RCN2, RDH13, REEP5, RELL1, RER1, RETSAT, REX1BD, REXO2, RFFL, RFWD3, RFX2, RGS1, RGS10, RGS13, RGS2, RHOA, RHOC, RHOG, RHPN1, RICTOR, RILPL2, RINL, RIOK1, RIOK2, RIOK3, RMDN1, RNASEH2C, RNASEK, RNF149, RNF166, RNF168, RNF181, RNF187, RNF19A, RNF2, RNF213, RNF214, RNF34, RNF5, RNF7, RNPC3, ROCK1, ROMO1, RORA, RP9, RPA2, RPA3, RPF2, RPIA, RPL10, RPL10A, RPL11, RPL12, RPL13, RPL13A, RPL14, RPL15, RPL17, RPL18, RPL18A, RPL19, RPL21, RPL22, RPL22L1, RPL23, RPL23A, RPL24, RPL26, RPL27, RPL27A, RPL28, RPL29, RPL3, RPL30, RPL31, RPL32, RPL34, RPL35, RPL35A, RPL36, RPL36A, RPL36AL, RPL37, RPL37A, RPL38, RPL39, RPL39L, RPL4, RPL41, RPL5, RPL6, RPL7, RPL7A, RPL8, RPL9, RPLP0, RPLP1, RPLP2, RPN2, RPP25, RPS10, RPS11, RPS12, RPS13, RPS14, RPS15, RPS15A, RPS16, RPS17, RPS18, RPS19, RPS19BP1, RPS2, RPS20, RPS21, RPS23, RPS24, RPS25, RPS26, RPS27, RPS27A, RPS28, RPS29, RPS3, RPS3A, RPS4X, RPS5, RPS6, RPS7, RPS8, RPS9, RPSA, RRAGB, RREB1, RRP36, RRP7A, RSL1D1, RSL24D1, RSRP1, RTCB, RTF1, RTRAF, RTTN, RUBCN, RUFY1, RWDD1, RWDD4, RXRB, S100A4, S100PBP, S1PR4, SACK1D, SAE1, SAMD9, SAMD9L, SAP18, SAPCD1, SAPCD2, SARAF, SARNP, SAT1, SAYSD1, SBF1, SBNO2, SCAI, SCAND1, SCARB2, SCCPDH, SCLT1, SCLY, SCOC, SCP2, SCRIB, SDC4, SDF2L1, SDHAF1, SDHAF2, SDHAF3, SDHB, SDHD, SDR42E2, SEC11A, SEC11C, SEC31B, SEC61B, SEC61G, SEC62, SECISBP2, SECISBP2L, SELENOF, SELENOH, SELENOT, SELENOW, SEM1, SEMA4F, SEPTIN7, SERBP1, SERF2, SERGEF, SERINC5, SERP1, SERPINB1, SERTAD1, SESTD1, SET, SETD5, SF3B2, SF3B5, SF3B6, SFI1, SFT2D1, SFT2D2, SGSM2, SH2B3, SH2D2A, SH3BGRL, SH3BGRL3, SH3GL1, SH3KBP1, SH3RF2, SHISA5, SHLD1, SHMT2, SHPRH, SIGMAR1, SINHCAF, SIPA1L2, SIRAL2, SIRT2, SIRT7, SIT1, SIVA1, SKAP1, SKIC2, SKP1, SLA2, SLC11A2, SLC1A2, SLC23A2, SLC24A1, SLC25A1, SLC25A11, SLC25A13, SLC25A3, SLC25A37, SLC25A38, SLC25A42, SLC25A5, SLC25A6, SLC2A11, SLC2A3, SLC30A6, SLC35A4, SLC35G1, SLC38A12, SLC38A2, SLC39A10, SLC3A2, SLC41A3, SLC60A2, SLC6A16, SLC9A6, SLC9A7, SLC9A9, SLCO4A1, SLIRP, SLU7, SMAD7, SMAGP, SMAP2, SMC3, SMCO4, SMDT1, SMG1, SMG6, SMIM15, SMIM19, SMIM20, SMIM26, SMIM43, SMIM7, SMURF1, SMYD2, SNAP47, SND1, SNRNP40, SNRNP70, SNRPB, SNRPB2, SNRPC, SNRPD1, SNRPD2, SNRPE, SNRPF, SNRPG, SNRPN, SNU13, SNX17, SNX29, SNX3, SNX8, SNX9, SOD1, SOX4, SOX6, SP110, SP3, SPAG7, SPC24, SPCS1, SPCS2, SPEN, SPG7, SPHK1, SPIN1, SPINT2, SPRTN, SPRYD4, SREBF1, SRF, SRGAP3, SRGN, SRI, SRM, SRP14, SRP54, SRP72, SRP9, SRPRA, SRPRB, SRRM1, SRSF7, SRSF9, SS18L2, SSB, SSBP1, SSNA1, SSR2, SSR3, SSR4, SSRP1, SSU72, ST13, STARD5, STAT1, STAT3, STK17A, STK38L, STMP1, STOML2, STRIP1, STUB1, STXBP5, SUB1, SUCLG1, SUCLG2, SUGP2, SULT1A3, SUMO1, SUMO2, SUMO3, SUN1, SUPT16H, SUPT4H1, SUPV3L1, SURF1, SURF4, SUSD3, SUSD6, SVBP, SVIL, SWI5, SYMPK, SYNCRIP, SYNE1, SYNGR1, SYNJ1, SYPL1, SYTL2, SZRD1, SZT2, TAB3, TACC1, TAF10, TAF1C, TAGLN2, TALDO1, TANGO2, TAS2R14, TBCA, TBCB, TBCD, TBCE, TCEA1, TCEAL8, TCF19, TCF4, TCP11L1, TDP2, TEDC2, TENT4B, TERF1, TERF2IP, TES, TET1, TEX264, TFAM, TFDP2, TFEB, TFIP11, TGIF1, THOC7, THRAP3, THUMPD1, THYN1, TICAM1, TIGD1, TIGIT, TIMM13, TIMM17A, TIMM22, TIMM23, TIMM8B, TIMM9, TIMMDC1, TIPRL, TJP2, TKT, TLCD3A, TLN1, TLR10, TM2D1, TM9SF2, TMA7, TMBIM1, TMBIM6, TMC6, TMC8, TMCO1, TMED1, TMED10, TMED2, TMED9, TMEM109, TMEM11, TMEM120A, TMEM123, TMEM126A, TMEM126B, TMEM141, TMEM147, TMEM14A, TMEM14B, TMEM14C, TMEM160, TMEM179B, TMEM183A, TMEM185A, TMEM203, TMEM219, TMEM230, TMEM231, TMEM237, TMEM256, TMEM258, TMEM259, TMEM260, TMEM265, TMEM35B, TMEM50A, TMEM59, TMEM65, TMEM88, TMEM97, TMEM9B, TMOD1, TMSB10, TMSB4X, TMX1, TMX2, TNFAIP8, TNFRSF12A, TNFRSF13C, TNFRSF1A, TNFSF14, TNIP3, TNK2, TNPO2, TNRC6A, TNRC6B, TOGARAM2, TOM1, TOMM20, TOMM22, TOMM5, TOMM6, TOMM7, TOP1, TOP3B, TOR1A, TOR1B, TP53INP1, TP53INP2, TPGS1, TPI1, TPM3, TPRKB, TPT1, TRABD2A, TRADD, TRAF3IP3, TRAF4, TRAF5, TRAIP, TRAM1, TRAP1, TRAPPC1, TRAPPC3, TRAPPC5, TRAPPC6A, TRAPPC6B, TRAT1, TRDMT1, TRIB1, TRIM33, TRIM38, TRIM66, TRIM73, TRIO, TRIR, TRMT112, TRNT1, TRPM7, TRRAP, TSC2, TSHR, TSHZ2, TSNAX, TSPAN33, TSPO, TSPOAP1, TSPYL2, TSR3, TSSC4, TSTD1, TTC1, TTC12, TTC14, TTC22, TTLL3, TTLL4, TTLL5, TUBA1B, TUBB, TUBG2, TUBGCP5, TUFM, TUG1, TULP4, TUT4, TVP23C, TWF1, TWF2, TXLNB, TXN, TXN2, TXNDC11, TXNDC12, TXNDC15, TXNL1, TXNL4A, U2AF1, U2AF1L4, UBA2, UBA52, UBAP2, UBB, UBE2D2, UBE2E1, UBE2E3, UBE2I, UBE2J2, UBE2L3, UBE2M, UBE2N, UBE2R2, UBE2V1, UBE2V2, UBL5, UBLCP1, UBOX5, UBR7, UBXN1, UBXN2A, UBXN4, UCP2, UFC1, UFD1, UFL1, UHRF1, UHRF2, UIMC1, ULK1, ULK2, ULK4, UNKL, UPF2, UPP1, UQCC1, UQCC2, UQCC4, UQCR10, UQCR11, UQCRB, UQCRC1, UQCRC2, UQCRFS1, UQCRH, UQCRQ, URGCP, URI1, USP15, USP36, USP45, USP46, USP48, USP49, USP53, USP8, UTP18, UXS1, UXT, VAMP1, VAMP5, VAMP8, VAPA, VARS1, VAT1, VBP1, VCF1, VCP, VDAC1, VDAC2, VIPR2, VKORC1, VMA21, VMP1, VPS26C, VPS28, VPS29, VPS35, VPS50, VPS52, VPS9D1, VTI1B, VWA8, WAS, WASF2, WASHC1, WASHC3, WASL, WBP11, WDPCP, WDR1, WDR18, WDR70, WDR83OS, WDR91, WEE1, WIPI1, WSB1, XAF1, XRCC2, XRCC5, XRCC6, XRN2, XTBD1, XYLT1, YBEY, YBX1, YBX3, YEATS4, YES1, YIPF3, YJEFN3, YWHAB, YWHAE, YWHAQ, YWHAZ, YY1, ZAP70, ZBED5, ZBP1, ZBTB37, ZBTB43, ZBTB9, ZC3H11A, ZC3H12D, ZC3H13, ZCCHC17, ZCCHC8, ZCCHC9, ZCRB1, ZDBF2, ZDHHC12, ZFAND5, ZFC3H1, ZFP36, ZFP91, ZFYVE16, ZFYVE9, ZMAT2, ZMAT5, ZMYM2, ZMYND8, ZNF16, ZNF160, ZNF195, ZNF207, ZNF211, ZNF219, ZNF22, ZNF224, ZNF276, ZNF282, ZNF316, ZNF32, ZNF331, ZNF335, ZNF347, ZNF407, ZNF431, ZNF433, ZNF44, ZNF440, ZNF445, ZNF461, ZNF493, ZNF502, ZNF506, ZNF518A, ZNF524, ZNF544, ZNF546, ZNF548, ZNF559, ZNF57, ZNF579, ZNF583, ZNF584, ZNF585B, ZNF606, ZNF611, ZNF625, ZNF66, ZNF664, ZNF668, ZNF671, ZNF678, ZNF69, ZNF724, ZNF726, ZNF76, ZNF785, ZNF841, ZNG1A, ZNG1E, ZNHIT1, ZNHIT3, ZNRD2, ZXDC, ZZEF1
